Paper: PMC8461566
Gene lists read by software from the paper's tables and supplementary files (Rummagene). Names were converted to human gene symbols, whatever the organism studied; row order is not kept.

Column: fonc-11-680058.nxml--GENE_NAME
Caption: transcriptome sequencing technology was used to clarify the mechanism of RISI mitigation mediated by Nrf**2**  Downregulated genes between Ad-NC+20 Gy radiation and Ad-Nrf2+20 Gy radiationPRELPGYG2MPP4KRT86C9orf129TGM2RFX8RCAN2PPP1R14AGALNT15LOC102725009CLIC6FAAHPDGFBKLHDC7AESM1APC2CPLX1IAH1
Genes (17): APC2 CLIC6 CPLX1 ESM1 FAAH GALNT15 GYG2 IAH1 KLHDC7A KRT86 MPP4 PDGFB PPP1R14A PRELP RCAN2 RFX8 TGM2
